Paper: PMC10627962
Gene lists read by software from the paper's tables and supplementary files (Rummagene). Names were converted to human gene symbols, whatever the organism studied; row order is not kept.

Column: Table_4.xlsx-cor_data_sigALOX15B_2-Gene
Caption: DEGs, RPLP0 with 249 DEGs, and HP with 239 DEGs (all Ps < 0.05, **Supplementary Tables 4**)  Click here for additional data file
Genes (96): ABCD2 ABCG2 ABHD3 ACTR6 ADAM9 ANG ANO10 ARG1 ARHGEF12 ASGR2 BEND7 CAMP CD163 CD48 CD8A CES1 CHIC1 CLEC5A CMPK2 COL4A3 CRAT CYP1B1 DDX60L DORIP1 DSC2 ECHDC3 G6PD GATM GPR171 GRB10 GZMA GZMK HDGFL3 HOPX HPSE IGF1R IL1R2 IRAK3 IRGM KCNE1 KIF3C KLRG1 LCN2 LIPT1 LTB4R LTF MAF MAFG MAML3 MAN1A2 MCEMP1 MMP9 MRPL13 NCEH1 NRGN NUAK1 NUDT16 OSCAR OTUD7A PDGFC PGLYRP1 PI3 PLXNA2 PRKACB PRKAR2B PTS RAB13 RETN RLIG1 RNASE1 RSAD2 RSL24D1 RTTN S100A12 S100P SH2D1A SIRAL2 SLC1A3 SLC25A40 SLCO4C1 SPECC1 SUPT3H SYTL2 TCN1 TDRD9 TGFBR3 TMEM121B TNNT1 TPST1 VSIG1 ZBTB10 ZFP30 ZNF268 ZNF566 ZNF567 ZNF709

Column: Table_6.xls-cor_data_sigHP-Gene
Caption: with 249 DEGs, and HP with 239 DEGs (all Ps < 0.05, Supplementary Tables 4–**6**)  Click here for additional data file
Genes (222): ABCA13 ABCD2 ABCG2 ACTR6 ADAM12 ADORA3 AFG2A AKR1C3 ALAS2 ANG ANKRD22 ANKRD9 ANO10 APCDD1 ARG1 ASGR2 BATF2 BEND7 BPGM C3AR1 CACNA1E CAMP CAPNS2 CBS CCDC7 CCPG1 CD163 CD177 CD3G CD8A CD8B CEACAM6 CEACAM8 CES1 CHIC1 CLEC1B CLEC5A CLU COL4A3 COL4A4 CRAT CRISP3 DCBLD2 DDX60L DEFA4 DMRTC2 DORIP1 DSC2 ECHDC3 ELANE EPB41L4A EPHA4 EPHB2 F2RL1 FBXO6 FECH FKBP9 FOLR3 FRMD4A G6PD GADD45A GATM GOLGA8A GPAM GPR171 GPR174 GPR18 GPR84 GRB10 GREB1L GZMA GZMK HIP1 HK2 HLA-DOA HLA-DPB1 HOPX HPSE HSD3B7 HSPH1 IDNK IFI27 IFIT3 IFT140 IGF1R IGH IL18R1 IL1R1 IL1R2 INSC IRAK3 IRGM ITGA2B ITGB5 KCNA3 KCNE1 KIF3C KLRB1 KLRG1 KREMEN1 LAIR2 LCN2 LHFPL2 LIN9 LIPT1 LTB4R LTF MAF MAFG MAML3 MARCO MCEMP1 MMP8 MMP9 MPO MRC2 MRPS28 MS4A1 MSRB3 MTARC1 MYL9 NPRL3 NRG1 NRGN NSG1 NSUN7 NUDT16 OLAH OLFM4 OLR1 OSCAR OTUD7A PAQR9 PCDH9 PFKFB2 PGLYRP1 PI3 PIWIL4 PLA2G7 PLOD2 PLXNA2 PRIM1 PRKACB PROS1 PTCD2 PTS PTX3 PYHIN1 RAB13 RASGEF1B RETN RLIG1 RNASE1 RNASE3 RORA RPS7 RSPH9 RTTN S100A12 S100B S100P SAMSN1 SCAPER SELP SERPINB2 SERPING1 SH2D1A SIAH2 SIPA1L2 SLC16A10 SLC1A3 SLC22A15 SLC24A3 SLC25A36 SLC26A11 SLC26A8 SLC8A1 SLPI SMIM3 SMKR1 SPINK2 SRR ST3GAL6 STK3 SUCNR1 SUPT3H SYMPK SYTL2 TCN1 TDRD9 TGFA TGFBR3 TGM2 THBS1 TIGIT TM6SF1 TMEM121B TMEM45A TMEM45B TNFAIP6 TNNT1 TPRG1 TPST1 TREML1 TRIM71 TSGA10 TSHZ3 TTC7B VEGFA VSIG1 VSTM1 ZBTB10 ZFP30 ZIK1 ZNF268 ZNF280B ZNF33B ZNF527 ZNF566 ZNF567 ZNF709 ZNF91

Column: Table_5.xls-cor_data_sigRPLP0_2-Gene
Caption: Click here for additional data file
Genes (230): ABCA13 ABHD3 ABTB3 ADAM9 ADORA3 AKR1C3 ANKRD22 ANO10 APCDD1 ARG1 ARHGEF12 ASPH ATP8B4 BATF2 BEND7 BTN3A2 C3AR1 CACNA1E CAMP CAPNS2 CBS CCDC7 CCDC91 CCPG1 CD163 CD177 CD1C CD3G CD48 CD52 CD8A CD8B CEACAM6 CFAP68 CHIC1 CLEC12B CLEC1B CLEC5A CLU CMPK2 COL4A4 CSAD CXCL5 CYP1B1 DCBLD2 DDX60L DMRTC2 DNAJC6 DSC2 ECHDC3 EGF EML6 EPHA4 ERAP2 F2RL1 FAM3B FBXO6 FCRL5 FKBP9 FOXQ1 G6PD GADD45A GASK1B GOLGA8A GP6 GPAM GPR171 GPR174 GPR18 GPR84 GRB10 GREB1L GZMA GZMK HDGFL3 HIP1 HK2 HLA-DOA HLA-DPB1 HLA-DQB1 HOPX HPSE HSD3B7 HSPH1 IDNK IFI27 IFIT3 IFT140 IGF1R IL18R1 IL1R1 IL1R2 INSC IRAK3 ITGA2B ITGB3 ITGB5 KCNA3 KCNE1 KIF3C KLRB1 KLRG1 KREMEN1 LAIR2 LHFPL2 LIN9 LIPT1 LTB4R LTBP1 MAF MAFG MAML3 MAN1A2 MCEMP1 MIS18A MMP9 MR1 MRPL13 MRPS28 MS4A1 MSRB3 MTARC1 MYL9 NCEH1 NDUFAF4 NRG1 NRGN NSG1 NSUN7 NUDT16 OLAH OLR1 OSCAR OTUD7A PCDH9 PDGFC PEAR1 PF4V1 PFKFB2 PGLYRP1 PI3 PIWIL4 PLOD2 PLXNA2 PRIM1 PRKACB PRKAR2B PROS1 PTCD2 PTX3 PXYLP1 PYHIN1 RAB13 RHOBTB1 RLIG1 RORA RPL9 RPS15A RPS7 RSAD2 RSL24D1 RSPH9 RTTN S100A12 S100B S100P S1PR3 SAMSN1 SELP SERPINB2 SERPING1 SH2D1A SHTN1 SIPA1L2 SIRAL2 SLC16A10 SLC1A3 SLC22A15 SLC24A3 SLC25A36 SLC25A40 SLC26A11 SLC26A8 SLC8A1 SLCO4C1 SLPI SMAD1 SMIM3 SMKR1 SPECC1 SPINK2 SRR ST3GAL6 STK3 SUCNR1 SUPT3H SYTL2 SYTL4 TCN1 TDRD9 TGFA TGM2 THBS1 TKTL1 TM6SF1 TMEM121B TMEM45A TMEM45B TNFAIP6 TPRG1 TPST1 TREML1 TSGA10 TSHZ3 TTC7B UTS2 VEGFA VSIG1 WASF1 WDR41 ZFP30 ZIK1 ZNF280B ZNF33B ZNF527 ZNF567 ZNF697 ZNF709 ZNF91 ZNRF1

Column: Table_2.XLS-Ferroptosis-Ferroptosis-related_Genes
Caption: (24, 25). After deleting overlapping genes, a total of 476 FRGs were finally confirmed (**Supplementary Table 2**)  Click here for additional data file
Genes (443): ABCB10 ABCB6 ABCC1 ABRAXAS2 ACACA ACADSB ACO1 ACSF2 ACSL1 ACSL3 ACSL4 ACSL5 ACSL6 ACTBL2 ACTC1 ACVR1B AGPAT3 AHCY AIFM2 AKR1C1 AKR1C2 AKR1C3 ALB ALDOA ALOX12 ALOX12B ALOX15 ALOX15B ALOX5 ALOXE3 ALYREF ANGPTL7 ANO6 ANXA1 ARRDC3 ASNS ATF3 ATF4 ATG13 ATG16L1 ATG3 ATG4D ATG5 ATG7 ATM ATP5F1A ATP5F1B ATP5MC3 ATP6V1G2 AURKA BACH1 BANF1 BAP1 BECN1 BID BMAL1 BNIP3 BRD4 CA9 CAPG CARS1 CASP8 CAV1 CBS CBX3 CCL5 CCT3 CCT4 CCT5 CCT6A CCT8 CD44 CD82 CDKN1A CDKN2A CDO1 CEBPG CFL1 CFTR CHAC1 CHMP5 CHMP6 CISD1 CISD2 CKB CNBP CNTNAP4 CP CRYAB CS CTSB CXCL2 CYB5R1 CYBB DAZAP1 DDIT3 DDIT4 DECR1 DHX9 DLD DLST DNAJB6 DPP4 DPYSL2 DRD4 DRD5 DUOX1 DUOX2 DUSP1 DUT EGFR EGLN1 EGLN2 EIF2AK4 EIF2S1 EIF4A1 ELAVL1 EMC2 ENO2 ENPP2 EPAS1 ERH EWSR1 FADS2 FAM120A FANCD2 FASN FBXW7 FDFT1 FH FLT3 FSCN1 FTH1 FTL FTMT FXN FZD7 G0S2 G3BP1 G6PD GABARAPL1 GABARAPL2 GABPB1 GCH1 GCLC GCLM GDF15 GLS2 GNB3 GOT1 GPI GPT2 GPX2 GPX4 GSK3B GSS GSTP1 GUCY1A1 H2AC1 H2AC21 HADHA HAMP HAVCR1 HBA1 HDDC3 HELLS HERPUD1 HIC1 HIF1A HILPDA HMGB1 HMGCR HMGN1 HMOX1 HNF4A HNRNPA1 HNRNPA3 HNRNPD HNRNPL HNRNPM HP HRAS HSBP1 HSD17B11 HSF1 HSP90B1 HSPA5 HSPA9 HSPB1 IDH1 IDH2 IFNG IL33 IL6 IREB2 ISCU ITGA6 ITGB8 ITIH3 JDP2 JUN KBTBD3 KDM4A KEAP1 KHDRBS1 KIAA1614 KLHL24 KRAS KSR2 LAMP2 LDHB LONP1 LOX LPCAT3 LPIN1 LRPPRC LTF LURAP1L MAFG MAP1LC3A MAP1LC3B MAP1LC3C MAP3K5 MAP4 MAPK1 MAPK14 MAPK3 MAPK8 MAPK9 MDM2 MDM4 MIF MIOX MT1G MT3 MTDH MTOR MUC1 MUC16 MYB MYC MYH10 MYH9 MYL6B NACA NAP1L1 NCF2 NCOA4 NEDD4 NEDD4L NF2 NFE2L2 NFS1 NGB NNMT NOLC1 NOS2 NOX1 NOX3 NOX4 NOX5 NQO1 NRAS OTUB1 OTUD1 OXSR1 PANX1 PARK7 PCBP1 PCBP2 PCBP3 PCK2 PDIA3 PDIA4 PDIA6 PEBP1 PFN2 PGD PGK1 PHKG2 PIK3CA PIR PLA2G6 PLIN2 PLIN4 PLXNA4 PML POR PRC1 PRDX1 PRDX2 PRDX6 PRKAA1 PRKAA2 PRNP PROM2 PSAT1 PTBP1 PTEN PTGS2 RACK1 RB1 RBM10 RELA RGS4 RIPK1 RNF113A RPA2 RPL10 RPL13A RPL15 RPL26 RPL30 RPL34 RPL36A RPL38 RPL5 RPL7 RPL8 RPLP0 RPLP2 RPS13 RPS3A RPS4X RPS7 RPSA RRM2 RTL1 RUFY1 RUFY3 RUVBL1 SAT1 SAT2 SCD SCP2 SELENOS SESN2 SETD1B SF3B1 SF3B2 SIAH2 SIRT1 SIRT3 SLC11A2 SLC1A4 SLC1A5 SLC25A31 SLC2A1 SLC2A12 SLC2A14 SLC2A3 SLC2A6 SLC2A8 SLC38A1 SLC39A14 SLC39A8 SLC3A2 SLC40A1 SLC7A11 SLC7A5 SMC3 SNCA SNRPA SNRPC SNRPD1 SNRPD2 SNRPF SNU13 SNX4 SOCS1 SP1 SQLE SQSTM1 SRC SREBF1 SRSF8 SRXN1 SSBP1 STAT3 STEAP3 STMN1 STYK1 TBC1D5 TEX264 TF TFAP2A TFAP2C TFR2 TFRC TGFB1 TGFBR1 TIGAR TLR4 TMBIM4 TNF TNFAIP3 TP53 TP63 TRIB3 TRIM28 TSC22D3 TTBK2 TUBA1A TUBA4B TUBB4A TUBE1 TXNIP TXNRD1 UBA1 UBC UBR2 UCHL1 ULK1 ULK2 USP44 VAPA VAPB VDAC1 VDAC2 VDAC3 VEGFA VIM VLDLR WBP11 WIPI1 WIPI2 WTAP WWTR1 XBP1 XRCC5 XRCC6 YAP1 YBX1 YTHDF3 YWHAB YWHAE YWHAG YWHAZ YY1AP1 ZEB1 ZFP36 ZFP69B ZNF419
